Paper: PMC2721311
Source: Rummagene, which extracts columns of genes from supplementary tables. Genes are given as human symbols even where the study used another organism, and not in the table's order.

Column: btt-1-241.nxml--Gene
Caption: breast cancer, including RB, TP53, and PTEN, and the susceptibility genes BRCA1 and BRCA2 (**Table 2**)  Tumor suppressor genesRBTP53PTENBRCA1BRCA2
Genes (5): RB1, BRCA1, BRCA2, PTEN, TP53
